Gene lists read by software from the paper's tables and supplementary files (Rummagene). Names were converted to human gene symbols, whatever the organism studied; row order is not kept.

Genes (6): FMR1, FUS, HTT, QKI, RBPMS, TARDBP
Column: cells-10-00632.nxml--List_of_mRNAs_microRNAs_Localized_to_Subcellular_Compartments_in_Neurons_and_Glia_and_Implicated_in_Diseases

Paper: PMC8000831
